Paper: PMC7447853
Gene lists read by software from the paper's tables and supplementary files (Rummagene). Names were converted to human gene symbols, whatever the organism studied; row order is not kept.

Column: bsr-40-bsr20193532.nxml--Tumor_type
Caption: total of 841 patients. The basic characteristics of the included studies are summarized in **Table 1**  Basic information of included studiesHCCOCOSTPCNSCLCGliomaGCECCC
Genes (5): BGLAP PC QPCT GC HYCC1
